Paper: PMC7953201
Source: Rummagene, which extracts columns of genes from supplementary tables. Genes are given as human symbols even where the study used another organism, and not in the table's order.

Column: br-14-05-01417.nxml--Gene
Caption: In the Ps-T2D (**Table IV**)  Novel mitochondrial DNA mutations present in the psoriasis patients with type 2 diabetesND2ND4ND4LND5CYBND1
Genes (5): MT-ND1 MT-ND2 MT-ND4 MT-ND4L MT-ND5
